Paper: PMC11970401 (part 1 of 2)
Source: Rummagene, which extracts columns of genes from supplementary tables. Genes are given as human symbols even where the study used another organism, and not in the table's order.

Column: mmc1.pdf-6-4-1BB_TNFRSF9; mmc5.pdf-65-4-1BB_TNFRSF9
Genes (12): CCR4, CCR5, CD27, CSF1R, CTLA4, CXCR3, IL12RB2, ITGAL, ITGB2, LTA, TNF, TNFSF8

Column: mmc1.pdf-6-CXCL9; mmc5.pdf-65-CXCL9
Genes (12): CCL22, CCL3, CCL4, CD70, CD80, CD86, CSF1, CSF2RB, ICAM1, TNFRSF1B, TNFRSF8, TNFSF9

Column: mmc1.pdf-10-AL133467_1; mmc5.pdf-69-AL133467_1
Genes (6): CAV1, DENND6B, GMPPA, GMPPB, SLC44A1, UAP1

Column: mmc1.pdf-13-ANP32B; mmc5.pdf-72-ANP32B
Genes (7): CKAP2L, DIAPH3, ESPL1, LDHB, NEK2, PBK, TXN

Column: mmc1.pdf-15-FXYD2; mmc5.pdf-74-FXYD2
Genes (5): CCNA2, CDCA3, CDK1, KIFC1, PKMYT1

Column: mmc1.pdf-16-UBE2C; mmc5.pdf-75-UBE2C
Genes (5): APOBEC3B, CDCA2, CDCA5, KIF2C, NUF2

Column: mmc2.xlsx-1_-_IM_MBC-external_gene_name
Genes (11): CNFN, CR1, HLA-DPA1, HLA-DPB1, IFIT1, LCN10, PLAAT4, PLAC8, RASGRP2, SOCS1, TXNIP

Column: mmc2.xlsx-2_-_Naive_B-external_gene_name
Genes (21): BACH2, BTG1, CALHM6, CD200, CD74, CXCR4, GCNT1, GCSAM, HLA-DPA1, HLA-DPB1, HVCN1, IL4R, LCN10, NT5E, PCDH9, PLAC8, SATB1, SELL, SLAMF1, SPRY1, TCL1A

Column: mmc2.xlsx-3_-_MBC1-external_gene_name
Genes (544): AATF, ABAT, ACAT1, ACAT2, ACTB, ACTN4, ACYP2, ADAMTS6, ADISSP, ADSS2, ADTRP, AHR, AK2, AKIRIN1, AKIRIN2, ANP32A, AP1M1, AP1S1, APBB1IP, APEX1, APOBEC3G, APPL1, ARHGAP17, ARHGAP24, ARHGAP25, ARHGAP4, ARL5A, ARPC1B, ARPC2, ARPC3, ARPC4, ARPC5, ARPP19, ATP5F1B, ATP5F1E, ATP5MC1, ATP5MC2, ATP5MC3, ATP5MF, ATP5PB, ATP5PF, ATP6V0E1, BAIAP2, BANF1, BASP1, BAX, BBLN, BCAS4, BCCIP, BCL2A1, BCL2L1, BID, BLK, BOLA3, BRK1, BTF3, BYSL, BZW1, C11orf58, C1QBP, CALM2, CALM3, CAP1, CAPZB, CAT, CBX1, CBX3, CCDC167, CCDC28B, CCDC68, CCL17, CCL22, CCT2, CCT3, CCT4, CCT5, CCT6A, CD1C, CD24, CD40, CD58, CD70, CD82, CD83, CDC123, CDC37, CDC42, CFAP97, CFL1, CFLAR, CHCHD2, CHCHD5, CHURC1, CIAPIN1, CINP, CIRBP, CISD1, CKB, CLEC17A, CLTA, CMTM3, CNPY3, CNR2, COMMD6, COMMD7, CORO1B, COTL1, COX6A1, COX6C, COX7B, COX7C, CPNE2, CRIP1, CRIP2, CRYM, CRYZ, CSK, CUTA, CXCL10, CXCL9, CYB5B, CYBRD1, CYC1, CYCS, DAP3, DBNDD2, DCTPP1, DCUN1D5, DDT, DDX27, DEK, DENR, DNAJA1, DNAJC8, DNASE1L3, DPCD, DSCC1, DUSP2, DUT, EBI3, ECE2, EEF1A1, EEF1AKMT4, EEF1B2, EEF2, EIF1AX, EIF2S1, EIF2S3, EIF3C, EIF3D, EIF3E, EIF3F, EIF3H, EIF3J, EIF3L, EIF3M, EIF4A1, EIF4A2, EIF4B, EIF4E2, EIF5A, ENO1, ENSA, ERAL1, ERGIC3, ERICH3, ETF1, EXOSC7, FABP5, FAM162A, FAU, FCHSD2, FDPS, FKBP5, FMNL3, FNBP1L, FRMPD1, FSCN1, FTH1, FXR1, FXYD2, FYTTD1, GCSH, GDI2, GINM1, GLRX3, GMPS, GNAI2, GNG11, GNG8, GPR34, GPSM3, GPX1, GPX4, GRHPR, GRPEL1, GRSF1, GSTZ1, GTF2H5, H3-3A, H3-3B, HADHA, HDAC1, HDAC2, HDAC3, HERPUD1, HIGD2A, HINT1, HMGA1, HMGB3, HMGN1, HMGN2, HNRNPA1, HNRNPA2B1, HNRNPAB, HNRNPC, HNRNPDL, HNRNPK, HSP90AA1, HSP90AB1, HSPA4, HSPB1, HSPD1, HSPE1, HTT, IAH1, ID2, IER3, IFNGR1, IFT57, IGFLR1, IGSF3, IL16, IL4I1, ILF2, IMPDH2, IPCEF1, IPO4, IRF5, ISOC2, ITPA, JAML, KALRN, KARS1, KHDRBS1, KHDRBS2, KIF26B, KLF13, KRAS, KRR1, LDAF1, LDHA, LDHB, LGALS9, LILRA4, LIMD2, LMNA, LOC102724594, LSM14A, LSM2, LSM6, LSM8, LTA, LYN, MACROH2A1, MAP4K1, MARCKS, MCM2, MCM5, MCOLN2, MDFIC, MFAP1, MICOS10, MIF, MKNK2, MOB1A, MPEG1, MRPL12, MRPL14, MRPL16, MRPL24, MRPL3, MRPL39, MRPL4, MRPS17, MRPS25, MRPS35, MRPS9, MS4A1, MT-CO1, MT-CO2, MT-CYB, MT-ND3, MT-ND5, MT1X, MTHFS, MTPN, MYD88, MYL12A, MYL12B, MYO1E, MYO1G, MYOM1, NACA, NAP1L1, NCF2, NCKAP1L, NDUFA13, NDUFAB1, NDUFAF8, NDUFB6, NDUFS2, NDUFV1, NDUFV2, NFATC1, NHP2, NIBAN1, NIBAN3, NINJ1, NME1-NME2, NME2, NME3, NOB1, NONO, NOPCHAP1, NPM1, NR4A3, NRG4, NT5C, NUCLEOLIN, NUDC, NUDT1, NUTF2, OLA1, PA2G4, PABPC1, PABPC4, PAK2, PARK7, PARVB, PAX5, PDCD10, PDCD2, PDCD4, PDCD5, PDHA1, PDLIM2, PFDN5, PFDN6, PFN1, PGAM1, PGD, PGLS, PHB1, PHB2, PHF6, PIM2, PKIG, PKM, PLEK, PLEKHJ1, PLK3, PMPCB, PNP, POLD2, POLD4, POLE4, POLR1D, POLR2E, POLR2L, POLR3G, POLR3K, POP5, POP7, PPA1, PPIA, PPIF, PPIG, PPIH, PPM1G, PPM1J, PPP1R7, PPP4C, PRDX1, PRKAR1A, PRKDC, PRMT1, PRPF38A, PSIP1, PSMA3, PSMA4, PSMA7, PSMB3, PSMB5, PSMB8, PTGES2, PTGIR, PTMA, PTPRC, PTRHD1, PWP1, RAB11A, RAB11FIP1, RAB29, RAB4A, RAB8A, RAC2, RACK1, RALA, RAMP2, RAN, RANBP1, RASA4, RASSF2, RBM3, RBX1, RCC2, REL, RELB, REXO2, RFTN1, RGS10, RHEX, RHOA, RHOC, RHOF, RHOG, RILPL2, RNPS1, ROMO1, RPIA, RPP40, RRP7A, RSL1D1, RUBCNL, S100A10, S100A14, S100A4, SARNP, SCNM1, SEC13, SEC61B, SERBP1, SH3BP1, SH3BP5, SHISA3, SIT1, SLC25A3, SLC25A5, SLC25A6, SLC29A1, SLC50A1, SLIRP, SMARCE1, SMS, SNRNP25, SNRPA, SNRPB, SNRPD1, SNRPD2, SNRPD3, SNRPE, SNRPF, SNRPG, SNX1, SNX3, SNX8, SPIB, SPINT2, SRM, SRP14, SRSF3, SSB, STAG3, STAT1, STIP1, STMN1, SUMO2, SWAP70, SYAP1, SYNGR2, SYNPO, SYT17, TAF7, TAGLN2, TASL, TBC1D8, TBCB, TC2N, TCF4, TESC, TESPA1, TGIF1, TIGIT, TLCD1, TMA7, TMEM109, TMEM163, TMSB4X, TNFRSF13B, TNFRSF18, TNFRSF4, TOM1, TOMM22, TOMM5, TOMM6, TOMM7, TOP1, TP53I11, TPI1, TPM3, TRAF4, TRIP10, TRMT10C, TSFM, TUFM, TXN, TYMS, TYW3, U2AF1, U2AF1L4, UBALD2, UBE2D3, UBE2I, UBLCP1, UCP2, UHRF1, UNC119, UQCRQ, UTP18, VDAC1, VOPP1, VPS25, WDR1, WDR18, WDR77, XRN2, XTBD1, XXYLT1, YBX1, YIF1A, YWHAE, YWHAH, ZNF593

Column: mmc2.xlsx-4_-_MBC2-external_gene_name
Genes (55): ABCB1, ACP5, ADARB1, APOC1, ARHGAP9, ARMH1, BCAS4, CBR3, CD74, COMMD6, CRIP3, CTSW, DHRS9, DNAJC5B, EGR2, FCMR, FUT7, GCNT1, GCSAM, HLA-DMB, HLA-DOA, HLA-DPB1, HLA-DQA1, HLA-DQB1, HLA-DRA, HLA-DRB1, HLA-DRB5, HOPX, ID3, IL2RB, IL4I1, IRAG2, IRF8, ITGAX, KLK1, LBH, LCK, LYPD3, MAP2, P2RY11, PIGR, PKIG, POLD4, PRKCH, PTGS1, RAB31, RENBP, SCIMP, SERPINB1, SPNS3, SYT1, TMSB4X, TOX, ZBED2, ZFP36L1

Column: mmc2.xlsx-5_-_PB1-external_gene_name
Genes (379): ABCB9, ABHD14A-ACY1, ACADM, ACYP2, ADA2, ADI1, ADM, ADTRP, AIFM2, AKAP19, AKR1A1, ALG5, ANAPC11, ANG, ANKRD28, ANXA5, APOBEC3B, AQP3, ARF4, ARFGAP3, ARLN, ARMCX3, ARSA, ATF4, ATP5MC1, ATP5PF, ATP6V0B, ATRAID, B2M, B4GALT3, B9D1, BHLHE41, BIK, BNIP3, BSG, C15orf61, C1GALT1C1, CADM1, CALR, CALU, CANX, CAV1, CCDC163, CCDC167, CCPG1, CCR2, CD27, CD38, CD59, CD63, CD79A, CDK2AP2, CDKN2C, CEP128, CHAC2, CHCHD2, CHID1, CHPF, CHST12, CHST15, CISD2, CKAP4, CNKSR1, CNPY2, COPE, COPG1, COPZ1, COX6A1, COX7A2, CREB3, CREB3L2, CRELD2, CSNK1E, CTBS, CTNNAL1, CUTA, CYBA, CYCS, CYTIP, DAD1, DCPS, DDOST, DEF8, DENND6B, DERL1, DERL2, DERL3, DESI1, DNAJB11, DNAJB9, DNAJC1, DNAJC3, DNAJC4, DSTN, ECE2, EDEM2, EDF1, EEF1AKMT4, EIF2AK3, ELL2, EMC4, EMC7, EML6, EPRS1, ERGIC3, ERLEC1, ERN1, FAAH2, FDX1, FGFR1OP2, FIS1, FKBP11, FKBP14, FKBP2, FN3K, FNDC3A, FNDC3B, FTL, GAB1, GABARAP, GCSH, GLCCI1, GLRX, GMPPA, GMPPB, GNG7, GORASP2, GPAA1, GPR15, GPRIN3, GSTP1, GUSB, HAX1, HCST, HDLBP, HERPUD1, HID1, HLA-A, HLA-B, HLA-C, HM13, HMCES, HPGD, HRK, HSP90B1, HSPA13, HSPA5, ICAM2, IFI27L1, IFI6, IFNAR2, IGF1, IGLL5, IRF4, IRF7, ISCU, ISG20, ISOC2, ITGA6, ITM2B, ITM2C, JCHAIN, JSRP1, JTB, KCNA3, KDELR1, KDELR2, KDELR3, KHK, KIAA0513, KLF13, KLHL14, KRT10, KRTCAP2, LAMP2, LDHA, LIME1, LLGL2, LMAN1, LMAN2, LMF1, LMNA, LMO4, LMTK3, LRPAP1, LRRC59, MAN1A1, MANEA, MANF, MBNL2, MCUR1, MED8, MEI1, MESD, MGAT2, MIF, MIXL1, MLEC, MRPL3, MRPL55, MRPS24, MTDH, MYDGF, MZB1, NANS, NDFIP2, NDUFA1, NDUFA11, NDUFA3, NDUFA6, NDUFA7, NDUFAB1, NDUFAF3, NDUFB11, NDUFB6, NDUFB7, NDUFB8, NDUFC2, NDUFC2-KCTD14, NDUFS5, NDUFS6, NDUFV3, NEU1, NHERF1, NLRP7, NME1-NME2, NOPCHAP1, NPC2, NUCB2, NUGGC, OS9, OST4, OSTC, P4HB, PDIA3, PDIA4, PDIA6, PDK1, PHGDH, PIK3CG, PIM2, PLD3, PLPP5, PNOC, POLR2L, POU2AF1, PPIB, PRDM1, PRDX1, PRDX2, PRDX4, PRDX5, PREB, PRMT1, PRSS16, PSAP, PSAT1, PSENEN, PSMB2, PSMB6, PSMD8, PYCR1, QRICH2, RAB2A, RAB3D, RABAC1, RASSF6, RCN3, RELL1, REXO2, RNASE6, RNF181, RPN1, RPN2, RRBP1, RUNX2, RWDD2A, SAR1B, SAT2, SDF2L1, SEC11C, SEC13, SEC14L1, SEC23B, SEC24D, SEC61A1, SEC61B, SEC61G, SEC62, SEL1L, SEL1L3, SELENOK, SELENOS, SELPLG, SEMA4A, SERP1, SH3TC1, SIL1, SLAMF7, SLC25A4, SLC35B1, SLC39A4, SLC39A7, SLC44A1, SLC47A1, SMCHD1, SND1, SPAG4, SPATS2, SPCS1, SPCS2, SPCS3, SPTSSA, SQSTM1, SRGN, SRM, SRP19, SRP54, SRP68, SRP72, SRPRA, SRPRB, SRSF9, SSPN, SSR1, SSR2, SSR3, SSR4, ST6GAL1, ST6GALNAC4, STT3A, SUB1, TECR, TENT5C, TFG, TIMCC, TIMM17A, TMBIM6, TMED10, TMED2, TMED4, TMED5, TMED9, TMEM156, TMEM179B, TMEM208, TMEM258, TMEM59, TNFRSF17, TNFSF8, TOP1, TPD52, TPST2, TPT1, TRAM1, TRAM2, TRIB1, TRPV3, TSLIG1, TXN, TXNDC11, TXNDC12, TXNDC15, TXNDC5, UAP1, UBE2G1, UBE2J1, UBXN4, UFM1, UQCRQ, VDR, WASHC3, WFS1, XBP1, YIF1A, ZBP1, ZNF593, ZNF706, ZNRD2

Column: mmc2.xlsx-6_-_MBC3-external_gene_name
Genes (1450): AAAS, AATF, ABCE1, ABCF2, ABHD11, ABRACL, ACAA2, ACAD9, ACAT1, ACAT2, ACD, ACOT4, ACOT7, ACP1, ACSL1, ACTB, ACTG1, ACTL6A, ACTN4, ACTR3, ACTR5, ADAM15, ADARB1, ADISSP, ADO, ADRM1, ADSL, ADSS2, AHCY, AHSA1, AICDA, AIF1, AIFM2, AIMP2, AK2, AK4, AK6, AKR1B1, ALDH4A1, ALDOA, ALYREF, AMD1, ANAPC11, ANKLE1, ANKRD54, ANLN, ANP32A, ANP32B, ANP32E, ANXA5, AP1M1, AP2M1, APEX1, APEX2, APOBEC3B, APOC1, APOO, APRT, ARF1, ARG2, ARHGAP11A, ARHGAP19, ARHGAP33, ARHGDIA, ARHGEF39, ARL13B, ARMH1, ARPC1B, ARPC2, ARPC4, ARPC5, ARPC5L, ASF1B, ASNSD1, ASPM, ATAD2, ATAD3A, ATAD3B, ATAD5, ATF3, ATG3, ATIC, ATP5F1B, ATP5F1C, ATP5MC1, ATP5MC3, ATP5MF, ATP5MJ, ATP5MK, ATP5PB, ATP5PF, AUNIP, AURKAIP1, AURKB, BANF1, BATF3, BAX, BAZ1B, BBS7, BCAR3, BCAS4, BCAT1, BCAT2, BCCIP, BCL2A1, BCL2L12, BCS1L, BDH1, BIRC5, BLOC1S1, BOLA2, BOLA3, BORA, BRCA1, BRCA2, BRIP1, BRIX1, BTF3, BTG3, BUB1, BUB1B, BUB3, BZW1, BZW2, C11orf58, C11orf98, C16orf95, C17orf58, C19orf47, C1QBP, C1orf174, C1orf21, C21orf58, C4orf46, C5orf34, C8orf88, C9orf40, CA2, CACYBP, CALM1, CALM2, CALM3, CAMK1, CAP1, CAPZB, CARHSP1, CASP3, CBX1, CBX3, CBX5, CCDC124, CCDC15, CCDC150, CCDC167, CCDC28B, CCDC34, CCDC86, CCHCR1, CCL22, CCL3, CCNA2, CCNB1, CCNB2, CCND1, CCNE2, CCNF, CCP110, CCT2, CCT3, CCT4, CCT5, CCT6A, CCT7, CCT8, CD151, CD83, CDC123, CDC20, CDC23, CDC25A, CDC25B, CDC25C, CDC37, CDC42, CDC45, CDC6, CDC7, CDCA2, CDCA3, CDCA4, CDCA5, CDCA7, CDCA7L, CDCA8, CDK1, CDK2, CDK2AP1, CDK4, CDKN2C, CDKN3, CDT1, CEBPZ, CENPA, CENPE, CENPF, CENPH, CENPI, CENPK, CENPM, CENPN, CENPO, CENPP, CENPS, CENPS-CORT, CENPU, CENPV, CENPW, CENPX, CEP55, CEP72, CEP78, CFL1, CHAC2, CHAF1A, CHAF1B, CHCHD2, CHEK1, CHORDC1, CHRAC1, CHRNA5, CHTF18, CIBAR1, CIP2A, CISD1, CISH, CIT, CKAP2L, CKAP5, CKS1B, CKS2, CLN6, CLNS1A, CLSPN, CLTA, CLUH, CMC2, CMSS1, CMTM3, CMTM6, CNBP, CNPPD1, CNTLN, COA4, COA6, COA7, COMTD1, COPS3, COPS8, COQ2, CORO1A, COTL1, COX17, COX20, COX5A, COX6A1, COX6C, COX7A2, COX7B, COX8A, COXFA4, CPM, CPSF2, CREM, CRIP1, CRIP3, CRLS1, CS, CSE1L, CSF1, CSK, CSKMT, CSNK2B, CSTF2, CTPS1, CTSW, CTU2, CYB5B, CYBRD1, CYC1, CYCS, CYREN, CYRIB, DARS1, DBI, DBNDD2, DCAF13, DCAF7, DCLRE1B, DCTPP1, DCUN1D5, DCXR, DDB1, DDIAS, DDT, DDX18, DDX21, DDX27, DDX39A, DDX39B, DDX49, DDX55, DDX56, DEK, DENR, DEPDC1, DEPDC1B, DGAT2, DGCR6, DHFR, DHRS3, DHRS9, DHX15, DHX30, DHX9, DIAPH3, DIMT1, DKC1, DLD, DLGAP5, DLL3, DLST, DMC1, DNA2, DNAAF5, DNAJA1, DNAJA4, DNAJB1, DNAJC8, DNAJC9, DNASE1L3, DNMT1, DNTTIP2, DONSON, DPCD, DPH2, DPM1, DR1, DRG1, DSCC1, DTL, DTYMK, DUS1L, DUS3L, DUSP10, DUSP3, DUSP4, DUT, DYNLT2B, E2F1, E2F2, E2F6, E2F7, E2F8, EBNA1BP2, EBP, ECE2, ECT2, EED, EEF1A1, EEF1AKMT4, EEF1E1, EEF2KMT, EGR2, EIF1AX, EIF2B1, EIF2B2, EIF2S1, EIF3B, EIF3C, EIF3CL, EIF3I, EIF3J, EIF3M, EIF4A1, EIF4A3, EIF4E, EIF4G1, EIF4H, EIF5, EIF5A, EIF6, ELAVL1, ELOC, ELOVL6, ELP5, EMC9, EMD, EME1, EMG1, ENO1, ENO2, ENSA, ENY2, EPB41L2, EPRS1, ERAL1, ERCC6L, ERH, ERI2, ERI3, ERVK3-1, ESCO2, ESD, ESPL1, ESRRA, EXO1, EXO5, EXOSC2, EXOSC3, EXOSC5, EXOSC8, EXOSC9, EZH2, FAAP24, FABP5, FAH, FAM111B, FAM162A, FAM81A, FANCB, FANCD2, FANCI, FARSA, FARSB, FBL, FBXO4, FBXO43, FBXW9, FDFT1, FDPS, FDXACB1, FEN1, FH, FIGNL1, FIRRM, FKBP1A, FKBP3, FKBP4, FKBP5, FN3KRP, FOXM1, FSAF1, FSCN1, FTSJ1, FUBP1, FUNDC2, FUS, FUT7, FXN, G3BP1, GADD45B, GADD45GIP1, GALE, GAPDH, GAR1, GARS1, GART, GATAD2A, GCNT1, GCSAM, GCSH, GDAP1, GDI2, GEMIN6, GFUS, GGCT, GGH, GHITM, GINS1, GINS2, GINS3, GINS4, GLRX2, GLRX3, GLUD1, GMNN, GMPS, GNAI2, GNG5, GNG8, GNL3, GNPNAT1, GOT1, GOT2, GPATCH4, GPI, GPN3, GPR19, GPR34, GPSM2, GRPEL1, GRSF1, GRWD1, GSDME, GSS, GTF2A2, GTF3C6, GTPBP3, GTPBP4, GTSE1, H1-1, H2AC12, H2AC13, H2AC14, H2AC16, H2AC21, H2AC4, H2AX, H2AZ1, H2AZ2, H2BC10, H2BC11, H2BC13, H2BC14, H2BC17, H2BC18, H2BC3, H2BC9, H3-3A, H3-3B, H3C10, H3C11, H3C13, H3C14, H3C2, H3C3, H3C7, H3C8, H4C1, H4C4, H4C9, HACL2, HADH, HARS1, HASPIN, HAT1, HAUS2, HAUS4, HAUS6, HAUS7, HAUS8, HDAC1, HDAC2, HDAC3, HECTD2, HELLS, HIGD1A, HILPDA, HINT2, HJURP, HMBS, HMGA1, HMGB1, HMGB2, HMGB3, HMGCS1, HMGN1, HMGN2, HMGXB4, HMMR, HNRNPA0, HNRNPA1, HNRNPA2B1, HNRNPA3, HNRNPAB, HNRNPC, HNRNPD, HNRNPDL, HNRNPF, HNRNPH1, HNRNPH3, HNRNPK, HNRNPM, HNRNPR, HNRNPU, HOPX, HPDL, HPRT1, HRAS, HROB, HSBP1, HSP90AA1, HSP90AB1, HSPA14, HSPA2, HSPA4, HSPA8, HSPA9, HSPB1, HSPBP1, HSPD1, HSPE1, HSPH1, HTATSF1, ICMT, ID2, IDH2, IDI1, IER3IP1, IFRD2, IFT25, IFT56, IGSF3, IL12RB2, IL16, IL2RB, IL4I1, ILF2, ILF3, IMMP1L, IMMT, IMPA2, IMPDH1, IMPDH2, INCENP, IPO5, IQCC, IRAK1, IRF8, ISCA1, ISOC2, ITGAX, ITGB1BP1, IWS1, JMJD8, JOSD1, JPT1, KALRN, KATNA1, KATNB1, KCTD9, KHDRBS1, KIF11, KIF14, KIF15, KIF18A, KIF18B, KIF20A, KIF21A, KIF22, KIF23, KIF24, KIF2C, KIF4A, KIF9, KIFBP, KIFC1, KLHL23, KMT5A, KNL1, KNOP1, KPNA2, KPNA3, KPNB1, LAMTOR1, LANCL2, LAPTM4B, LARS1, LAS1L, LCK, LCP1, LDHA, LDHB, LDLRAD4, LHFPL6, LIG1, LILRA4, LMNB1, LMNB2, LOC102724594, LONP1, LRP8, LRR1, LRRC45, LRRC59, LRRCC1, LRRFIP1, LRTOMT, LSM2, LSM3, LSM4, LSM5, LSM6, LSM7, LSM8, LUC7L2, LYAR, LYRM2, MACROH2A1, MAD2L1, MAD2L2, MAGOH, MAGOHB, MALSU1, MAP2, MARS2, MASTL, MAT2A, MATK, MATR3, MCAT, MCM10, MCM2, MCM3, MCM4, MCM5, MCM6, MCM7, MCM8, MCUR1, MDH1, MDH2, MEA1, MECR, MED31, MELK, METAP1, METAP2, METTL1, METTL26, MFAP1, MFN2, MFSD2A, MICOS10, MIF, MIS18A, MKI67, MMAB, MND1, MOB1A, MON1A, MORF4L2, MPC1, MPHOSPH10, MRM1, MRM2, MRPL11, MRPL12, MRPL13, MRPL14, MRPL15, MRPL16, MRPL17, MRPL18, MRPL19, MRPL21, MRPL23, MRPL24, MRPL27, MRPL3, MRPL36, MRPL37, MRPL39, MRPL4, MRPL47, MRPL51, MRPL52, MRPL57, MRPS12, MRPS15, MRPS16, MRPS17, MRPS18C, MRPS2, MRPS23, MRPS25, MRPS26, MRPS35, MRPS5, MRPS6, MRPS7, MRPS9, MRTO4, MSH2, MSH6, MTA2, MTBP, MTCH2, MTERF3, MTF2, MTFP1, MTFR2, MTHFD1, MTHFS, MXD3, MYB, MYBL2, MYH10, MYL12A, MYL12B, MYO1E, MZT1, MZT2B, NAA15, NAA20, NABP2, NAF1, NAMPT, NANS, NAP1L1, NAP1L5, NARS1, NASP, NAT10, NCAPD2, NCAPD3, NCAPG, NCAPG2, NCAPH, NCBP2, NDC80, NDUFA11, NDUFA12, NDUFA13, NDUFA2, NDUFA6, NDUFAB1, NDUFAF2, NDUFAF4, NDUFAF8, NDUFB2, NDUFB3, NDUFB6, NDUFB7, NDUFB8, NDUFB9, NDUFC1, NDUFS5, NDUFS6, NDUFS7, NDUFV1, NDUFV3, NEFH, NEIL3, NEK2, NELFCD, NFKBIB, NHP2, NIFK, NIP7, NIPA2, NIT2, NKG7, NME1, NME1-NME2, NOC4L, NOL10, NOL11, NOL7, NOLC1, NONO, NOP14, NOP16, NOP56, NOP58, NPM1, NPM3, NR2C2AP, NRGN, NSL1, NT5C, NTMT1, NUCKS1, NUCLEOLIN, NUDC, NUDCD1, NUDT1, NUDT15, NUDT21, NUDT5, NUF2, NUFIP1, NUP35, NUP37, NUP93, NUTF2, NXT1, ODC1, OLA1, ORC1, ORC6, OSBPL1A, OSBPL8, OSGEP, OTULINL, OXCT1, PA2G4, PABPC1, PABPC4, PAFAH1B3, PAICS, PAK1, PAK1IP1, PAK2, PAQR4, PARK7, PARP2, PARVB, PAXIP1, PBK, PCBP1, PCBP2, PCLAF, PCNA, PDAP1, PDCD10, PDCD5, PDCL3, PDF, PDGFA, PDHA1, PDSS1, PELP1, PFAS, PFDN2, PFDN6, PFN1, PGAM1, PGAM5, PGD, PGK1, PGP, PHB1, PHB2, PHF19, PHF5A, PHF6, PHTF1, PIGW, PIGX, PIMREG, PINX1, PITHD1, PKM, PKMYT1, PKP4, PLAGL2, PLGRKT, PLK1, PLK4, PLRG1, PMVK, PNO1, PNP, POC1A, POLA2, POLD1, POLD2, POLD3, POLDIP2, POLE, POLE2, POLE3, POLQ, POLR2D, POLR2E, POLR2F, POLR2H, POLR2I, POLR2K, POLR2L, POLR3E, POLR3G, POLR3H, POLR3K, POMP, POP7, PPA1, PPA2, PPAN-P2RY11, PPAT, PPIA, PPID, PPIF, PPIG, PPIH, PPIL1, PPM1G, PPM1J, PPP1CA, PPP2CA, PPP2R1A, PPP4C, PRADC1, PRC1, PRDX1, PRDX2, PRDX3, PRDX6, PRELID1, PRELID2, PRIM1, PRKAR1A, PRKAR1B, PRKCH, PRKDC, PRMT1, PRMT5, PRPF19, PRPF38A, PRPF4, PRPF40A, PRPS2, PRR11, PSAT1, PSIP1, PSMA1, PSMA2, PSMA3, PSMA4, PSMA5, PSMA6, PSMA7, PSMB1, PSMB2, PSMB3, PSMB5, PSMB6, PSMB7, PSMB8, PSMC1, PSMC3, PSMC3IP, PSMC4, PSMC5, PSMC6, PSMD1, PSMD11, PSMD12, PSMD13, PSMD14, PSMD2, PSMD3, PSMD6, PSMD7, PSMD8, PSMD9, PSME2, PSME3, PSME3IP1, PSMG1, PSMG2, PSMG3, PSRC1, PTBP1, PTGES3, PTMA, PTRH1, PTTG1, PUF60, PUM3, PUS1, PUS7, PWP1, PWP2, PXMP2, PYCR1, QTGAL, RAB11A, RAB20, RABEPK, RABGGTB, RAC1, RACGAP1, RAD21, RAD23A, RAD23B, RAD51, RAD51AP1, RAD51C, RAD54B, RAD54L, RALY, RAMP1, RAN, RANBP1, RANGAP1, RASSF2, RBBP7, RBM3, RBM8A, RBMX, RBX1, RCC1, RCC2, RCCD1, RDM1, RECQL, RECQL4, REEP4, REXO2, REXO5, RFC2, RFC3, RFC4, RFC5, RFTN1, RFX2, RGS16, RGS9, RHEB, RHOA, RHOC, RHOG, RIBC2, RIF1, RMI1, RNASEH1, RNASEH2A, RNASEH2C, RNF138, RNF144A, RNH1, RNPS1, RPA1, RPA2, RPA3, RPIA, RPP30, RPP40, RRM1, RRM2, RRP1, RRP7A, RRS1, RSL1D1, RTCB, RTKN2, RUMY2, RUMY3, RUMY4, RUSC1, RUVBL1, RUVBL2, SACK1D, SAE1, SARNP, SASS6, SBDS, SBNO1, SCARB1, SCCPDH, SCML1, SCNM1, SDAD1, SDC4, SDHB, SDHD, SEC13, SEC61G, SEM1, SEPTIN11, SERBP1, SERPINB6, SERPINE2, SET, SETD6, SETMAR, SF3A3, SF3B3, SF3B4, SFPQ, SFXN4, SGO1, SGO2, SH2D2A, SHCBP1, SHISA3, SHMT1, SIGMAR1, SIVA1, SKA1, SKA3, SKP1, SLBP, SLC19A1, SLC25A10, SLC25A3, SLC25A33, SLC25A39, SLC25A5, SLC39A1, SLC39A4, SLC43A3, SLIRP, SMARCA4, SMARCE1, SMC1A, SMC2, SMC3, SMC4, SMIM13, SMKR1, SMS, SMU1, SMYD5, SNRNP25, SNRNP40, SNRNP70, SNRPA, SNRPA1, SNRPB, SNRPB2, SNRPC, SNRPD1, SNRPD2, SNRPD3, SNRPE, SNRPF, SNRPG, SNU13, SNX11, SOD1, SORBS3, SORD, SPA17, SPAG1, SPAG5, SPART, SPC24, SPC25, SPDL1, SPNS3, SPTSSA, SRD5A3, SRI, SRM, SRP9, SRRD, SRRM1, SRRT, SRSF1, SRSF10, SRSF2, SRSF3, SRSF7, SRSF9, SSB, SSBP1, SSRP1, STAG3, STIL, STIP1, STMN1, STOML2, STRAP, SUB1, SUMO1, SUMO2, SUMO3, SUPT16H, SUV39H1, SUV39H2, SVIL, SYNCRIP, SYNGR2, SYNGR3, SYNPO, SYT1, SYT17, TACC3, TAGLN2, TALDO1, TARS1, TBCB, TBCD, TCOF1, TCP1, TEDC1, TEDC2, TEX30, TFAM, TFAP4, TFB2M, TFDP1, TGIF1, THOC3, THOC6, THOP1, THUMPD1, THUMPD3, TICRR, TIMCC, TIMELESS, TIMM10, TIMM13, TIMM17A, TIMM22, TIMM44, TIMM8A, TIPIN, TK1, TLCD3A, TMA7, TMEM106C, TMEM109, TMEM14B, TMEM201, TMEM237, TMEM97, TMOD3, TMPO, TMSB4X, TNFAIP8, TNFRSF9, TNFSF13B, TOMM22, TOMM40, TOMM5, TOMM6, TONSL, TOP1, TOP2A, TOPBP1, TOR2A, TOX, TPI1, TPM3, TPX2, TRA2B, TRAF2, TRAIP, TRAP1, TRAPPC2L, TRAPPC4, TRERF1, TREX2, TRIP13, TROAP, TRUB2, TSEN15, TSFM, TSR1, TSR2, TST, TTF2, TTI1, TTK, TTLL12, TTPAL, TUBA1B, TUBA1C, TUBA4A, TUBB, TUBB2A, TUBB4B, TUBB6, TUBG1, TUBGCP5, TUFM, TXN, TXN2, TXNDC17, TXNL4A, TYMS, U2AF1, U2AF2, UBA2, UBE2C, UBE2D3, UBE2I, UBE2N, UBE2T, UBE2V2, UBTF, UCK2, UFD1, UHRF1, UMPS, UPF3B, UQCC2, UQCC5, UQCRC1, UQCRFS1, UQCRQ, URB2, USP1, USP39, UTP11, UTP14A, UTP18, UTP4, VBP1, VDAC1, VDAC3, VIM, VPS35, VRK1, VTA1, WBP4, WDHD1, WDR1, WDR18, WDR43, WDR5, WDR62, WDR76, WDR77, WEE1, WSB2, XCL1, XCL2, XPO1, XRCC2, XRCC3, XRCC5, XRCC6, XTBD1, XXYLT1, XYLB, YARS1, YBX1, YEATS4, YIF1A, YRDC, YWHAE, YWHAG, YWHAH, YWHAQ, ZAP70, ZBED2, ZBTB9, ZDHHC12, ZFP36L1, ZGRF1, ZNF232, ZNF273, ZNF367, ZNF492, ZNF530, ZNF593, ZNF598, ZNF684, ZNF724, ZNF726, ZNF850, ZNRD2, ZPR1, ZWILCH, ZWINT
